Paper: PMC13602553
Gene lists read by software from the paper's tables and supplementary files (Rummagene). Names were converted to human gene symbols, whatever the organism studied; row order is not kept.

Column: v1.xml-Table_2-Gene
Genes (10): PADI2, RPL18A, TLK2, NBPF8, ATP8B1, CCDC9B, PEX13, HLA-DRB1, NUDT6, PKN2

Column: 12890_2026_4476_MOESM1_ESM.xlsx-Table_S10-Table_S10_MAGMA_gene-based_association_results_for_the_latent_LRTI_factor_FDR_0_05
Genes (60): AGER, ZNF221, FCHSD1, SPO11, DBN1, LIN28B, ZNF550, TDRD6, UNC5CL, CDC42SE1, SAXO2, GIMAP1, PACSIN3, SORD, UBALD1, PTPN6, ZNF552, TERB2, EIF4E1B, UCP3, SPATA31E1, ZNF611, GPD1, EFCAB3, MUC15, MNMIP1, NSD1, PAQR9, AMZ1, HLA-DRA, PTPN7, RPL18A, GNA12, IL2RA, SHISA7, SFMBT2, INSL4, DMRTA1, DNAJC1, PANK3, PIP4K2A, PRR7, HLA-DQB1, KLK3, CCN4, SELENBP1, TWF1, ATN1, AQP11, ZNF549, C9orf85, C1orf115, GRK6, C5orf58, PLA2G7, GALT, ATF7IP, SLC38A2, BNIPL, HEPACAM
